Paper: PMC10013931
Gene lists read by software from the paper's tables and supplementary files (Rummagene). Names were converted to human gene symbols, whatever the organism studied; row order is not kept.

Column: jo2c02403.nxml--Catalyst
Caption: were evaluated for the model reaction between 1a and 3a. As the results in **Table 1**  Catalyst Screening for the Addition of 1a to 3aC1C2C3C4C5C6
Genes (5): C2, C4A, C6, C3, C5
